Paper: PMC5667857
Source: Rummagene, which extracts columns of genes from supplementary tables. Genes are given as human symbols even where the study used another organism, and not in the table's order.

Column: pone.0187581.s003.xls-up_tumor_vs_skin-Unnamed_14
Caption: based on fold change filtering (Fig 1B). Finally, 234 up- and 374 down-regulated circRNAs (**S3 Table**)  Differentially-expressed circRNAs.(XLS)  Click here for additional data file
Genes (153): CARD6 PDIA4 NOX4 ARID1B SFMBT2 RFC1 SUV39H2 RASGRF2 ACTR2 MTPN HACE1 ARHGAP26 GATAD2B SOX13 UBA2 H4C5 USP22 SOD2 TAF15 DLC1 ASAP2 GDAP2 EPAS1 PICALM SPECC1 PIK3C3 NUP54 MARK3 SLF2 KITLG PIP4K2A GPR107 EPB41L2 H1-2 ARHGAP29 ANXA6 SLC38A11 NSD2 APBB2 ITGA1 NEK3 ZNF532 WARS1 PDE8A HECW2 CAPNS1 TAX1BP1 SP100 POGZ KPNB1 PEAK1 VAC14 EBF1 FAM120A CBR4 RBMS2 VASH1 HNRNPM ZEB1 MVB12B PDE5A RABGAP1 TBC1D1 SIPA1L2 FLNA HMGCS1 FAM53B USP13 FADS2 CSPP1 ATP13A1 SNRK CDC42BPB UTRN AKT3 SLC12A7 CACUL1 DPY19L2 IQSEC1 SP140L CCDC66 CDK17 PTPRG ASAP1 TPM4 VPS26C PDE4B ETS1 ARHGEF12 PDIA3 SRBD1 CDYL2 CAPZB EMSY PRKG1 RTF1 STARD13 PTPN12 JARID2 GNB1 POLR2A NID1 KHDRBS3 MTUS1 SEC14L1 KIF13A STARD9 EEF2 HMBOX1 ASH1L AFF2 GUCY1A2 AP2A2 TTC28 CARD8 RAPGEF2 DMAC2 THSD1 INPP4B RAD23B LAMP1 MYH9 DZIP3 UACA SUSD1 ZNF652 HERPUD2 PUM2 HERC1 SIK3 SNX6 PPARG RHOA ADGRD1 MED1 DPYSL2 LRP6 NOTCH3 KCTD8 KLHL5 CRIM1 PUM1 EPSTI1 ADAMTS6 HDAC5 H1-3 TGFB1 AFF3 EBF3 PTK2 SSH2 EIF3I MAP2K4

Column: pone.0187581.s003.xls-down_tumor_vs_skin-Unnamed_14
Caption: based on fold change filtering (Fig 1B). Finally, 234 up- and 374 down-regulated circRNAs (**S3 Table**)  Differentially-expressed circRNAs.(XLS)  Click here for additional data file
Genes (316): FBN2 MSRB2 FASN ZDHHC3 RERE SERINC1 RPF2 NR5A2 WWTR1 NAP1L1 CDC50A AGPAT3 CSGALNACT1 AGRN CPNE8 SMARCC1 FRMD4A POLR3C SPIRE1 EYA1 DGCR8 SLC8A3 NDUFS3 NXPE3 BORCS8-MEF2B STARD9 FBXL13 SIAE ABCC3 GNL3 USP34 CDK19 KIF18B RALGAPA2 TTC27 SETBP1 TADA2A KIF2A CYFIP1 KRT6A CADM4 RPL39 RNFT2 EYA3 ZXDC L3MBTL4 USP50 SYNGR2 FBXO24 ZFP62 CD164 PPIH ABHD6 RDH11 EEF1E1 H2AC15 GPR137B RPL5 DHTKD1 RPS14 AFMID SPI1 H2BC12 IRAG2 HMCES ACTR8 EXOC4 JADE3 TFRC SYAP1 TM7SF3 ZFC3H1 FLNB FAR2 TPTE TAF4B MAP3K14 RPS12 HEATR5A ZBTB16 COG5 PSEN2 RNF217 CSMD2 DEUP1 KIAA1549L ANKLE2 PANX2 CAPG TRIM37 CMPK1 ZDHHC4 IP6K2 CFAP44 RALB CARM1 ARPC1B ZNF274 MLH3 SELL KDM3B EPS15L1 SLC4A7 GOLGA4 VEGFC AAR2 MSI2 ARMC2 PGPEP1 ITGB6 AHI1 BATF2 HS3ST3A1 BAGE4 ARAP2 ZMIZ1 PPP4R3B SLC9A1 TMEM225B TRAP1 ZNF154 CPT1A VAMP3 RNF138 BICD2 TRERF1 STXBP5 L3MBTL2 LMF2 B2M SERINC2 RPS11 TXLNG FAM120B INSR TLR1 ZNF470 USP39 NCOA7 AACS ZNF621 DCAF13 HBG1 DMXL2 NARF NCOR1 EFEMP2 ACVR1 QDPR SERAC1 STAM WDR83OS IFITM2 XKRX CNPY3 MCFD2 BNIP3L MAML3 CNN2 VWCE CDK13 SEMA5A ABCA5 FSTL1 AP2S1 SNX5 RBBP7 ATP5MC1 SLC38A2 TUBD1 PDPR ARHGDIB KCNQ5 ZNF223 RPL23A TPCN1 KMT2C PLCL2 VTA1 PRKDC DAG1 DUSP22 HNRNPL DAD1 SH2B2 STAT3 ITGAX SLC12A6 MYO10 RIMS2 CAPRIN1 ARSG CNKSR3 HP1BP3 LDAH CFAP251 SLC25A16 MDGA1 SLF1 SPPL3 NFAM1 XPO5 VAT1L ACTR3C CELSR1 TCF7L2 CUL4A ALG8 WDR3 YEATS2 TM9SF3 ZFYVE27 TTC1 ZNF407 NOL12 ATOX1 NDUFB10 SPOCK1 SNTG2 MAPKBP1 RIPOR1 SND1 CCT3 YLPM1 EML5 KRT8 XPR1 CACTIN ZNF420 DIAPH3 ACTR1B FRAS1 ZNF92 RASSF8 STIM1 MICAL2 ZNF646 OAT FIBP ANP32E TFCP2 NSD2 SRSF5 UGGT1 XXYLT1 TM9SF4 MTHFD1L EXOC7 CAPN10 NAV2 SEC62 CSF3R DYNLL1 SLC1A4 MOB1B POR EML6 SPRYD3 FARP1 ITGA3 SLC37A3 TMTC1 FAM171B EEF2K RANBP10 FLOT1 CCDC57 C19orf18 CDIN1 GPR180 NEK2 CLASP1 BACH2 SAMD8 RRP15 TNPO2 TUBA1A CEP78 USP53 DHX34 AATF ADGRA3 ME1 BCAP31 UBAC2 KBTBD2 NIPA1 RBM4 SMAD4 POM121 HYCC2 ADGRV1 HSPD1 NBEA RGPD5 APEH PPM1A FANCA SNX19 MTA3 LMF1 RIPK2 POLR1B RNF121 NOTCH2 UQCC1 TRIP13 LRRFIP2 PIGQ MTRF1 SYT15 GNB1 NUP153 CEP44 TRAPPC4 ZNF75A
